Paper: PMC4256500
Source: Rummagene, which extracts columns of genes from supplementary tables. Genes are given as human symbols even where the study used another organism, and not in the table's order.

Column: supp_M113.037309_mcp.M113.037309-1.xlsx-proteinGroups-Gene_names
Caption: Supplemental Data
Genes (333): CSTA, HGFAC, CALML5, VNN1, HABP2, ITIH1, MAN1A1, PSMD5, HBB, KRT9, CTSD, VWF, GPX3, HPR, FGG, PGD, CA2, APOA1, CES1, QSOX1, SERPINC1, PVR, TXN, LYVE1, FABP5, C7, TF, SPARC, ANPEP, CFP, SELENBP1, VCP, APCS, S100A6, FETUB, CRTAC1, C8A, F2, CLIC1, C3, AHSG, CLU, PTPRJ, APOC4, FBLN5, HSPA5, YWHAZ, MAN2B2, ALDOB, NCAM1, F13A1, CAT, S100A9, CTSS, CP, ITIH2, MST1, LTF, SOD1, S100A8, HSPB1, MYH9, CHL1, FLG, SHBG, ALAD, IL1RAP, RBP4, GGH, F7, THBS1, PARK7, ANTXR2, SBSN, PRG4, ITIH3, PPBP, PRDX1, PROS1, KRT10, PNP, C6, SELENOP, BTD, GNPTG, PSME1, IGF2, KRT2, CFI, EFEMP1, TKT, HBD, CFB, ECM1, IGFALS, PCOLCE, PRG2, C8B, CFD, YWHAE, CFHR4, PRDX6, NID1, DPEP2, LGALS3BP, HYOU1, CD163, HP, APOB, SLC4A1, PPIA, KNG1, PCSK9, TGFBI, BCHE, APOM, DKK3, AMBP, CDSN, C1QB, COL6A3, A1BG, CFL1, MMP2, APOC3, CST3, PON1, ENPP2, ALDOA, ENO1, MCAM, PTGDS, GGCT, CETP, LYZ, VTN, LCAT, ACY1, KRT5, KRT1, LDHB, SERPINA4, APOL1, COL18A1, EEA1, C4BPB, CFH, PLTP, C4B, VCL, CLEC3B, FSTL1, F10, SNCA, PIP, PEPD, SERPINF1, PFN1, PNPLA8, NAGLU, PROZ, HBG2, SAA4, MEGF8, FCGR3A, COLEC10, CPN1, ATRN, IGFBP6, CKM, TTR, FBLN1, CNDP1, B3GNT2, SERPINA1, APOA2, MMRN2, TFRC, VCAM1, INHBC, POSTN, CFHR5, PSMA5, ALB, APOC1, RNASE4, PSAP, F9, DCD, NRP1, FGL1, FGA, SERPINA3, FCGR3B, LRP1, SERPINA6, CASP14, PROCR, CA1, CRP, ANG, CD99, IGFBP5, SPARCL1, LUM, F13B, S100A4, ORM2, GPT, AFM, COLEC11, APOA4, CDH5, FN1, F12, ADAMTSL4, PCYOX1, APOA5, ORM1, ANGPTL3, SERPINA10, AGT, MASP2, GPLD1, PIGR, APOH, SSC5D, FGB, ALDH1A1, F11, LILRA3, LPA, CPN2, C4BPA, CRISP3, CD5L, APOD, CAMP, SERPIND1, PROC, C1RL, CPB2, CFHR1, PLG, ITIH4, C1R, AZGP1, HRNR, PTPRG, GAPDH, P4HB, ADAMTS13, LBP, HBA1, GDI2, APOE, HSPA8, SERPING1, FCGBP, FCN2, PGK1, LAMP1, C1QC, S100A7, PEBP1, CD14, JCHAIN, HRG, HPX, ST3GAL6, PGLYRP2, CDHR2, DSC1, GP1BA, C1S, C9, MASP1, ERAP2, ITGB1, KRT78, SAA1, KLKB1, ADGRG6, SELL, SERPINF2, A2M, VASN, KRT14, PLXNB1, DSP, F5, ISLR, C5, BLVRB, IGFBP7, KRT4, OIT3, B2M, PON3, BPGM, APOF, SERPINA5, LCP1, DPP4, CKB, FCN3, USP14, DBH, LRG1, C8G, SERPINA7, CTBS, TLN1, GC, CFHR2, MINPP1, PI16, SLC2A1, COMP, HSPG2, TPI1, APOC2, C1QA, IGFBP3, HBG1, KRT77, KRT16, C2, SERPINA11, PLXDC2, GOT1, PRDX2, BST1

Column: supp_M113.037309_mcp.M113.037309-4.xlsx-PrEST_vs_proteomic_ruler-Unnamed_0
Caption: Supplemental Data
Genes (26): COPS5, HSPA4, ATP5F1B, THOC1, ECHS1, VIM, FEN1, CBR3, TPR, CCT2, PFDN1, PRDX6, CYB5R4, SSRP1, PSMC3, UQCRC1, MRPS23, PNP, MRPL50, EIF3E, ERLIN2, AFG3L2, DDX20, PARP4, MLKL, MRPS28
